Paper: PMC12004383
Gene lists read by software from the paper's tables and supplementary files (Rummagene). Names were converted to human gene symbols, whatever the organism studied; row order is not kept.

Column: mmc1.xlsx-results_of_MASCOT-Unnamed_1
Genes (2090): A1BG, A2M, A4GALT, AACS, AARS1, AARSD1, ABCA5, ABCA6, ABCB1, ABCE1, ABHD14A, ABI1, ABRAXAS2, ACAT2, ACBD3, ACE, ACLY, ACO1, ACOT4, ACOT7, ACP1, ACP2, ACP5, ACSL3, ACSL4, ACTA2, ACTC1, ACTG1, ACTG2, ACTN1, ACTN4, ACTR10, ACTR1A, ACTR1B, ACTR2, ACTR3, ACY1, ADA, ADAM10, ADCY1, ADD1, ADGRG5, ADGRG6, ADH5, ADI1, ADIPOQ, ADK, ADPGK, ADPRS, ADRM1, ADSL, ADSS2, AEBP1, AFM, AFMID, AGA, AGL, AGO2, AGT, AGTRAP, AHCY, AHCYL1, AHCYL2, AHNAK, AHSA1, AHSG, AIDA, AIMP1, AIMP2, AIP, AK1, AKAP7, AKR1A1, AKR1B1, AKR7A2, ALAD, ALB, ALCAM, ALDH16A1, ALDH1A1, ALDH1A2, ALDH1A3, ALDH1L2, ALDH2, ALDH3A2, ALDH3B1, ALDH7A1, ALDH9A1, ALDOA, ALDOC, ALOX15, ALPL, ALS2, AMBP, AMDHD2, AMOTL1, ANG, ANGPTL2, ANK1, ANKFY1, ANKMY2, ANKRD6, ANO6, ANPEP, ANXA1, ANXA11, ANXA2, ANXA4, ANXA5, ANXA6, ANXA7, ANXA8, AP1B1, AP1G1, AP1M1, AP1M2, AP1S1, AP1S2, AP2A1, AP2A2, AP2B1, AP2M1, AP3S1, APCS, APEH, APEX1, APIP, APLP2, APMAP, APOA1, APOA2, APOA4, APOB, APOBEC3B, APOC3, APOD, APOE, APOF, APOH, APOM, APP, APPL1, APPL2, APRT, AQP1, ARAF, ARCN1, ARF1, ARF4, ARF5, ARF6, ARFGEF1, ARFGEF2, ARFIP1, ARG1, ARHGAP1, ARHGAP18, ARHGAP27, ARHGDIA, ARHGEF15, ARHGEF16, ARHGEF18, ARL1, ARL15, ARL2, ARL3, ARL6, ARL8A, ARL8B, ARPC1A, ARPC1B, ARPC2, ARPC3, ARPC4, ARPC5, ARPC5L, ARPIN, ARRDC1, ARSA, ASAH1, ASB7, ASL, ATG7, ATIC, ATL3, ATP13A3, ATP13A5, ATP1A1, ATP1A4, ATP1B1, ATP1B3, ATP2A3, ATP2B1, ATP2B2, ATP2B4, ATP5F1B, ATP5MC3, ATP5MF, ATP5MG, ATP5PB, ATP6AP1, ATP6AP2, ATP6V0A1, ATP6V0D1, ATP6V1A, ATP6V1B2, ATP6V1C1, ATP6V1C2, ATP6V1D, ATP6V1E1, ATP6V1H, ATP8A1, ATP8B1, ATP8B2, ATR, ATRN, ATXN10, AZGP1, B2M, B3GAT3, B3GNT5, B3GNT7, B4GALT1, B4GALT3, B4GAT1, BABAM2, BAG1, BAG5, BAG6, BAIAP2, BAIAP2L1, BANF1, BASP1, BAZ2A, BBS4, BCAM, BCAP31, BCAS1, BCAT1, BCAT2, BCHE, BCL2L13, BDH2, BGN, BLMH, BLVRA, BLVRB, BMX, BPGM, BPNT1, BRAF, BRD8, BRK1, BROX, BRSK2, BSG, BST1, BST2, BTD, BUB3, BZW1, BZW2, C1QA, C1QB, C1QC, C1QTNF3, C2, C3, C4A, C4BPA, C5, C6, C7, C8A, C8B, C8G, C9, CA1, CA2, CA3, CAB39, CABP1, CACNA1E, CACNA2D1, CACNG8, CACYBP, CAD, CALM3, CAMK1, CAMK1D, CAMK2D, CAND1, CANT1, CANX, CAP1, CAP2, CAPG, CAPN1, CAPN2, CAPN5, CAPNS1, CAPRIN1, CAPS, CAPZA1, CAPZA2, CAPZB, CARMIL1, CARS1, CASK, CASP3, CASP6, CASP7, CAT, CAV1, CAVIN1, CBFB, CBS, CCAR2, CCDC22, CCDC39, CCN2, CCNY, CCS, CCT2, CCT3, CCT4, CCT5, CCT6A, CCT7, CCT8, CD109, CD14, CD163, CD200, CD248, CD276, CD2AP, CD34, CD38, CD44, CD46, CD47, CD55, CD59, CD5L, CD63, CD81, CD82, CD9, CDC37, CDC42, CDC42EP4, CDC42SE2, CDC50A, CDH1, CDH13, CDK1, CDK2, CDK6, CEACAM1, CFB, CFD, CFH, CFI, CFL1, CFL2, CFTR, CHI3L1, CHM, CHMP2A, CHMP2B, CHMP3, CHMP4B, CHMP6, CHP1, CIAO2B, CIB1, CKB, CKM, CLASP1, CLDN1, CLDN3, CLDN4, CLEC3B, CLIC1, CLIC4, CLIC5, CLINT1, CLIP1, CLTA, CLTB, CLTC, CLU, CMBL, CMIP, CMPK1, CMPK2, CMTM4, CNBP, CNDP2, CNN1, CNN3, CNOT6L, CNP, COASY, COBLL1, COCH, COG1, COG5, COL12A1, COL14A1, COL18A1, COL1A1, COL1A2, COL22A1, COL3A1, COL5A1, COL6A1, COL6A2, COL6A3, COLEC12, COLGALT1, COMMD3, COMMD9, COMT, COPA, COPB1, COPB2, COPE, COPG1, COPS2, COPS3, COPS4, COPS5, COPS6, COPS7A, COPS8, COPZ1, CORO1B, CORO1C, COXFA4, CP, CPB2, CPD, CPM, CPN1, CPN2, CPNE1, CPNE3, CPNE8, CPPED1, CPQ, CRABP1, CRABP2, CRB2, CREG1, CRIM1, CRIP2, CRK, CRKL, CRYAB, CRYL1, CRYM, CRYZ, CRYZL1, CS, CSAD, CSDE1, CSE1L, CSNK1A1, CSNK1G1, CSNK2A1, CSNK2A2, CSPG4, CSRP1, CST3, CST6, CSTB, CTDSP1, CTH, CTNNA1, CTNNB1, CTNND1, CTPS1, CTPS2, CTRC, CTSA, CTSB, CTSC, CTSD, CTSK, CTSL, CTSZ, CTU1, CUL1, CUL3, CUL4A, CUL4B, CUL5, CXADR, CYB5A, CYB5R3, CYBRD1, CYFIP2, CYP2S1, CYRIB, CYSTM1, CZIB, DAAM1, DAG1, DARS1, DBI, DBN1, DBNL, DCC, DCDC2, DCN, DCTN1, DCTN2, DCTN3, DCXR, DDAH1, DDAH2, DDB1, DDOST, DDX1, DDX17, DDX39A, DDX39B, DDX3Y, DDX6, DENND10, DENR, DERA, DEUP1, DHDH, DHFR, DIAPH1, DIRAS2, DLAT, DLG1, DMBT1, DMRTA1, DNAJA1, DNAJA2, DNAJB1, DNAJB2, DNAJC5, DNAJC7, DNASE1L1, DNASE2, DNM1, DNM2, DNPEP, DNTTIP2, DOCK9, DPCD, DPEP1, DPP3, DPP4, DPP7, DPYD, DPYSL2, DPYSL3, DRC11, DRG2, DSG1, DSP, DSTN, DTD1, DUSP3, DYNC1H1, DYNC1I2, DYNC1LI1, DYNC1LI2, DYNLL1, DYNLL2, ECHDC1, ECHS1, ECPAS, EEA1, EEF1A1, EEF1D, EEF1E1, EEF1G, EEF2, EFEMP1, EFNA1, EFNB1, EFR3A, EFTUD2, EGF, EGFR, EHD1, EHD2, EHD3, EHD4, EIF2AK2, EIF2B2, EIF2S1, EIF2S2, EIF3A, EIF3B, EIF3D, EIF3E, EIF3F, EIF3G, EIF3H, EIF3I, EIF3K, EIF3L, EIF3M, EIF4A1, EIF4A2, EIF4A3, EIF4B, EIF4G1, EIF4G2, EIF4H, EIF5A, EIF5B, EIF6, ELOB, ELOC, ELP1, ELP3, EMCN, EML2, ENAH, ENO1, ENO3, ENOPH1, ENOSF1, ENPP1, ENPP3, ENTPD1, ENTPD3, EPB41, EPB41L2, EPB41L5, EPB42, EPCAM, EPDR1, EPHA2, EPRS1, EPS8, EPS8L1, EPS8L2, ERLIN2, ERP29, ESD, ESYT1, ETF1, EVA1B, EVPL, EXOC1, EXOC2, EXOC4, EZR, F10, F11R, F12, F2, F2R, F3, F9, FAABTP, FAAH, FABP3, FABP4, FABP5, FADD, FAH, FAM114A1, FAM151B, FAM177A1, FAM20A, FAM20C, FAM234A, FAM3C, FANCI, FAP, FARP1, FARSA, FARSB, FASN, FBLN1, FBLN2, FBP1, FCGBP, FCGRT, FCN1, FCN2, FCSK, FDFT1, FDPS, FERMT2, FETUB, FGA, FGB, FGD4, FGG, FH, FHL1, FIS1, FKBP1A, FKBP3, FKBP4, FLAD1, FLII, FLNA, FLNB, FLNC, FLOT1, FLOT2, FMOD, FN1, FN3KRP, FNBP1L, FNTA, FNTB, FOLR1, FOLR2, FREM2, FRK, FSCN1, FTH1, FTL, FUCA1, FUCA2, FUOM, FURIN, FUS, FUT1, FXYD7, FYCO1, G3BP1, G6PD, GAK, GALK1, GALK2, GALM, GALNT1, GALNT4, GALT, GANAB, GAPDH, GAPDHS, GARS1, GART, GBA1, GBE1, GC, GCA, GCLC, GCN1, GCNT1, GCNT2, GDA, GDI1, GDI2, GEMIN5, GET3, GFPT1, GFUS, GGCT, GGH, GGT1, GGTA1, GIPC1, GIPC2, GK, GLB1, GLG1, GLIPR2, GLO1, GLRX, GLRX3, GLRX5, GLS2, GLUL, GMDS, GMFB, GMPPA, GMPPB, GMPR, GMPR2, GNA11, GNA13, GNA14, GNA15, GNAI1, GNAI2, GNAI3, GNAO1, GNAQ, GNAS, GNB1, GNB2, GNB4, GNL1, GNPDA1, GNS, GOLGA7, GOLPH3, GOLPH3L, GORAB, GOT1, GOT2, GPC1, GPD1L, GPHN, GPI, GPLD1, GPM6A, GPRC5A, GPRC5B, GPRC5C, GPS1, GPT, GPX1, GPX3, GPX4, GRB2, GRHPR, GSDMA, GSK3A, GSK3B, GSN, GSR, GSS, GSTA1, GSTM3, GSTO1, GSTP1, GUSB, GYG1, GYS1, H1-0, H1-4, H2AC25, H2AC6, H2AJ, H2AX, H2BC11, HADH, HAGH, HARS1, HAT1, HBB, HDAC2, HDAC7, HDDC3, HDHD2, HEATR5B, HEBP1, HECTD3, HEPH, HERC4, HEXA, HEXB, HGFAC, HGS, HINT1, HINT3, HK1, HMBS, HMGB1, HMGCS1, HNMT, HNRNPA1, HNRNPA2B1, HNRNPAB, HNRNPC, HNRNPD, HNRNPH1, HNRNPH3, HNRNPK, HNRNPR, HNRNPU, HP, HPCA, HPCAL1, HPGD, HPN, HPRT1, HPX, HRAS, HRG, HS6ST1, HSH2D, HSP90AA1, HSP90AB1, HSP90B1, HSPA13, HSPA4, HSPA5, HSPA8, HSPB1, HSPBP1, HSPD1, HSPG2, HSPH1, HTATIP2, HTRA1, HTT, HUWE1, HYCC1, HYI, HYOU1, IAH1, IARS1, ICAM1, ICMT, IDE, IDH1, IDH2, IDI1, IDNK, IDS, IFI44L, IFIT5, IGBP1, IGF2R, IGSF10, IGSF8, IL11RA, IL18BP, IL1R1, IL1RAP, IL24, IL6ST, ILF2, ILK, IMPA1, INF2, INPP1, INPP5A, IPO13, IPO4, IPO5, IPO7, IPO9, IQGAP1, IQGAP2, IRF3, ISG15, ISLR, ISOC1, IST1, ISYNA1, ITGA1, ITGA11, ITGA2, ITGA3, ITGA5, ITGA6, ITGA7, ITGA8, ITGAV, ITGB1, ITGB2, ITGB3, ITGB4, ITIH1, ITIH2, ITIH3, ITIH4, ITM2B, ITPA, ITPK1, JCHAIN, JUP, KARS1, KCMF1, KCTD12, KCTD14, KIAA1549, KIF5B, KIRREL3, KISS1, KLC2, KLC3, KLC4, KLK11, KLKB1, KNG1, KPNA4, KPNB1, KRAS, KRT10, KRT14, KRT18, KRT26, KRT31, KRT5, KRT72, KRT73, KRT77, KRT8, KRTAP11-1, KYAT3, L3HYPDH, L3MBTL1, LAMA2, LAMA4, LAMB1, LAMC1, LAMP1, LAMP2, LAMTOR1, LAMTOR2, LAMTOR3, LAMTOR4, LANCL1, LANCL2, LAP3, LAPTM4A, LARS1, LASP1, LCN2, LCORL, LCP1, LDHA, LDHB, LDLR, LEKR1, LGALS1, LGALS3, LGALS3BP, LGALS8, LGALS9, LGI2, LGMN, LHFPL2, LIN7C, LIPA, LIPG, LMAN2, LMNA, LNPEP, LOXL2, LOXL3, LPAR3, LRATD1, LRATD2, LRBA, LRP2, LRRC1, LRRC40, LRRC57, LRRC75A, LRRFIP1, LRSAM1, LSM2, LSR, LTA4H, LTF, LUM, LYN, LYPLA2, LZTFL1, M6PR, MACROH2A1, MAL, MAL2, MAN1B1, MAN2A1, MAN2A2, MAN2B1, MAN2C1, MAOA, MAP1B, MAP2K1, MAP2K2, MAP2K3, MAP2K5, MAP4, MAPK1, MAPK3, MAPRE1, MARCKS, MARCKSL1, MARS1, MAST3, MAT2A, MAT2B, MB, MCAM, MCCC1, MDH1, MDH2, MDK, MELTF, MEMO1, MEP1B, MET, METAP1, MFAP2, MFAP4, MFGE8, MGAM, MGAT5, MGST1, MIEF1, MIF, MINPP1, MME, MMP14, MMP2, MMP8, MMS19, MOB1B, MOCOS, MON2, MORC2, MOV10, MPDZ, MPI, MPZL1, MRC2, MRGPRF, MRI1, MRM1, MROH1, MRPS35, MSN, MT-CO2, MTAP, MTHFD1, MTHFR, MTOR, MTPN, MTREX, MUC1, MUC4, MVB12B, MVP, MX1, MYADM, MYG1, MYH10, MYH11, MYH14, MYH9, MYL6B, MYL9, MYLK, MYO1B, MYO1C, MYO1D, MYO1E, MYO5A, MYO5B, MYO5C, MYO6, MYOF, N4BP2, NAA15, NAA16, NAALAD2, NACA, NADSYN1, NAGK, NAMPT, NANS, NAP1L1, NAP1L4, NAPA, NAPG, NARS1, NAXD, NAXE, NBAS, NBL1, NCALD, NCAM1, NCAPG, NCCRP1, NCK2, NCKAP1, NCMAP, NCS1, NCSTN, NDRG1, NDRG2, NDUFB11, NEDD4L, NEDD8, NEK3, NF2, NHERF1, NHERF2, NHLRC2, NHLRC3, NHSL3, NIBAN1, NIBAN2, NID1, NID2, NIF3L1, NIPSNAP2, NIT2, NME1, NME2, NMU, NOS1, NPC1, NPEPPS, NPM1, NPTN, NPTXR, NQO2, NR2C2, NRAS, NRDC, NRP1, NRP2, NSF, NSFL1C, NT5C, NT5C2, NT5E, NTAN1, NTPCR, NUCLEOLIN, NUDC, NUDCD3, NUDT1, NUDT14, NUDT3, NUDT5, OAS1, OAS2, OASL, OLA1, OPLAH, OPTC, OPTN, ORM1, OSBP, OSGEP, OSTF1, OTUB1, OVGP1, OXSR1, P3H1, P4HB, PA2G4, PAAF1, PABPC1, PACSIN2, PACSIN3, PADI2, PADI4, PAFAH1B1, PAFAH1B2, PAFAH1B3, PAFAH2, PAICS, PAK2, PALS1, PAM, PANK2, PAPPA, PARD6A, PARK7, PARP4, PARVA, PATJ, PCBP1, PCBP2, PCCB, PCDHAC2, PCM1, PCMT1, PCNA, PCNX1, PCOLCE, PCSK5, PCTP, PCYOX1L, PDCD10, PDCD4, PDCD5, PDCD6, PDCD6IP, PDE5A, PDGFC, PDIA3, PDIA4, PDIA6, PDLIM1, PDLIM5, PDPK1, PDS5B, PDXK, PDZK1, PDZK1IP1, PEA15, PEBP1, PEF1, PEPD, PER1, PFDN1, PFDN2, PFDN5, PFKL, PFKM, PFKP, PFN1, PFN2, PGAM1, PGD, PGGT1B, PGK1, PGK2, PGLS, PGLYRP2, PGM1, PGM2, PGM3, PGM5, PGP, PGRMC1, PHB1, PHB2, PHGDH, PHPT1, PI4K2A, PI4KA, PICALM, PICK1, PIGR, PIK3C2A, PIN1, PIP4K2A, PITPNA, PITPNB, PKM, PKP1, PLA2G7, PLAAT3, PLCB1, PLCB3, PLCD1, PLEC, PLG, PLIN5, PLK4, PLLP, PLOD1, PLP2, PLS1, PLS3, PLSCR1, PLSCR3, PLTP, PLXDC2, PLXNA1, PLXNA4, PMM2, PNP, PODXL, POLR1C, POLR2A, POLR2E, POLR2H, PON1, POSTN, PPA1, PPCS, PPIA, PPIB, PPIC, PPID, PPL, PPM1A, PPME1, PPP1CA, PPP1CB, PPP1CC, PPP1R7, PPP2CB, PPP2R1A, PPP2R2A, PPP2R5A, PPP2R5D, PPP2R5E, PPP3CA, PPP4C, PPP4R1, PPP5C, PPP6C, PPT1, PRDX1, PRDX2, PRDX3, PRDX4, PRDX5, PRDX6, PREP, PRKAA1, PRKACA, PRKACB, PRKAG1, PRKAR1A, PRKAR2A, PRKCSH, PRMT1, PRMT3, PRMT5, PRNP, PROC, PROCR, PROM1, PROM2, PRORP, PROS1, PRPS2, PRPSAP1, PRPSAP2, PRRT1B, PRSS8, PRTFDC1, PRXL2A, PSAP, PSAT1, PSCA, PSEN1, PSMA1, PSMA2, PSMA3, PSMA4, PSMA5, PSMA7, PSMB1, PSMB10, PSMB2, PSMB3, PSMB4, PSMB6, PSMB7, PSMB8, PSMB9, PSMC1, PSMC2, PSMC3, PSMC4, PSMC5, PSMC6, PSMD1, PSMD10, PSMD11, PSMD12, PSMD13, PSMD14, PSMD2, PSMD3, PSMD5, PSMD6, PSMD7, PSMD8, PSMD9, PSME1, PSME2, PSMG3, PSPH, PTCH1, PTER, PTGDS, PTGES3, PTGFRN, PTGIS, PTGR1, PTGR2, PTK7, PTMA, PTP4A2, PTPA, PTPN11, PTPN23, PTPN6, PTPRF, PTPRG, PTPRJ, PTPRQ, PTS, PTTG1IP, PTX3, PURA, PURB, PXK, PYCR3, PYGB, PYGL, PYGM, PZP, QARS1, QDPR, QPCT, QRICH1, QSOX1, QTRT1, QTRT2, RAB10, RAB11B, RAB12, RAB13, RAB14, RAB18, RAB1A, RAB22A, RAB23, RAB25, RAB26, RAB27A, RAB27B, RAB2A, RAB33B, RAB34, RAB35, RAB3D, RAB43, RAB4A, RAB4B, RAB5A, RAB5C, RAB6A, RAB7A, RAB8A, RAB8B, RAB9A, RABEP1, RABEP2, RABGAP1, RAC1, RAC3, RACK1, RAD23B, RALA, RALB, RALY, RAN, RANBP1, RAP1A, RAP1B, RAP1GDS1, RAP2A, RARRES2, RARS1, RBBP4, RBBP7, RBKS, RBM4B, RBP4, RCN1, RDX, REC8, REEP5, RELCH, RENBP, RETN, RFK, RFTN2, RGMA, RGN, RHAG, RHCG, RHOA, RHOC, RHOF, RHOG, RHOV, RHPN2, RIDA, RIGI, RIPK1, RIT1, RNF40, RNH1, RNPEP, RO60, ROCK1, ROCK2, RP2, RPIA, RPL10, RPL10A, RPL11, RPL12, RPL13, RPL13A, RPL14, RPL15, RPL17-C18orf32, RPL18, RPL18A, RPL19, RPL21, RPL23, RPL23A, RPL24, RPL26L1, RPL27, RPL27A, RPL28, RPL29, RPL3, RPL30, RPL31, RPL32, RPL34, RPL35, RPL35A, RPL36A, RPL38, RPL4, RPL5, RPL6, RPL7, RPL7A, RPL8, RPLP0, RPLP2, RPS11, RPS13, RPS15, RPS15A, RPS16, RPS18, RPS19, RPS2, RPS20, RPS21, RPS23, RPS24, RPS25, RPS26, RPS27, RPS27A, RPS28, RPS3, RPS3A, RPS4X, RPS5, RPS6, RPS6KA1, RPS6KA3, RPS7, RPS8, RPS9, RPSA, RRAGA, RRAGD, RRAS, RRAS2, RRM1, RSPRY1, RSU1, RTCA, RTCB, RUFY1, RUVBL1, RUVBL2, S100A1, S100A10, S100A11, S100A12, S100A14, S100A2, S100A5, S100A6, SACK1F, SAR1A, SAR1B, SARS1, SAT2, SBDS, SCAMP1, SCAMP2, SCAMP3, SCARB1, SCARB2, SCGN, SCIN, SCRN2, SCUBE3, SDCBP, SDCBP2, SDF4, SDHB, SEC22B, SEC23A, SEC24C, SEC31A, SELENBP1, SEMA3G, SEMA6A, SEPHS1, SEPTIN11, SEPTIN2, SEPTIN7, SEPTIN8, SEPTIN9, SERAC1, SERINC1, SERINC5, SERPINA1, SERPINA5, SERPINB1, SERPINB12, SERPINB5, SERPINB6, SERPINB9, SERPINC1, SERPIND1, SERPINE1, SERPINE2, SERPINF1, SERPINF2, SERPING1, SERPINH1, SET, SF3A3, SGCD, SGIP1, SGTA, SH3BGRL, SH3BGRL2, SH3BGRL3, SH3GL1, SH3GLB1, SH3GLB2, SHTN1, SIGIRR, SIRPA, SIRT2, SIRT5, SKP1, SLC10A3, SLC11A2, SLC13A2, SLC15A2, SLC19A3, SLC1A5, SLC24A4, SLC25A11, SLC25A3, SLC28A3, SLC2A13, SLC2A3, SLC31A1, SLC34A2, SLC39A2, SLC3A1, SLC3A2, SLC44A1, SLC44A2, SLC44A4, SLC46A2, SLC4A1, SLC5A1, SLC5A6, SLCO1A2, SLCO4C1, SLK, SMAD1, SMIM1, SMIM5, SMOC1, SMPD1, SMPDL3B, SMS, SNAP23, SNAP29, SNAPC4, SND1, SNF8, SNRPA1, SNRPD2, SNRPE, SNRPF, SNRPN, SNTN, SNX1, SNX12, SNX15, SNX18, SNX2, SNX3, SNX5, SNX6, SNX9, SOD1, SOD3, SORD, SORL1, SORT1, SPAG1, SPOCK2, SPON1, SPP1, SPPL2A, SPR, SPTAN1, SPTBN1, SPTLC3, SQSTM1, SRC, SRGAP2, SRI, SRM, SRPX, SRSF1, SRSF10, SRSF2, SRSF3, SSH3, SSR4, ST13, ST3GAL6, ST6GALNAC1, STAM, STARD10, STARD5, STAT1, STC1, STEAP4, STIP1, STK10, STK11, STK24, STK25, STMN1, STOM, STOX1, STRADA, STRAP, STUB1, STX12, STX2, STX3, STX4, STX7, STXBP1, STXBP2, STXBP5, SUB1, SUGT1, SULF1, SULT1A3, SULT2B1, SUMO3, SWAP70, SYNCRIP, SYNGR1, SYNGR2, SYPL1, SYTL1, TAB1, TACSTD2, TAF5L, TAGLN, TAGLN2, TALDO1, TANC1, TARS1, TAX1BP3, TBCB, TBCD, TBCE, TCN2, TCP1, TCTN3, TEAD4, TERB1, TES, TF, TFRC, TGFB2, TGFBI, TGM1, TGM2, THBS1, THBS3, THBS4, THOP1, THY1, TIMP1, TIMP2, TKFC, TKT, TLK2, TLL2, TLN1, TLNRD1, TM4SF1, TM9SF3, TMBIM1, TMC4, TMC5, TMED10, TMED2, TMED4, TMED9, TMEM106B, TMEM132A, TMEM238, TMEM243, TMEM268, TMEM87A, TMOD3, TMPRSS2, TNC, TNFAIP2, TNPO1, TNPO2, TNXB, TOLLIP, TOM1, TOM1L1, TOM1L2, TP53I3, TPBG, TPD52L1, TPD52L2, TPI1, TPM3, TPM4, TPMT, TPP1, TPP2, TPPP3, TPT1, TRAPPC2, TRAPPC3, TRAPPC5, TRIM16, TRIM25, TRIM28, TRIM3, TRIP10, TRMT112, TRPV2, TSGA10, TSLIG3B, TSLIG3C, TSN, TSNAX, TSPAN1, TSPAN14, TSPAN7, TSTD1, TTC21B, TTC38, TTC7A, TTF1, TTLL12, TTPAL, TTR, TTYH3, TUBA1A, TUBA4A, TUBB, TUBB4B, TUBB6, TULP1, TWF1, TWF2, TXN, TXNDC17, TXNL1, TXNRD1, TYMS, U2AF1, UAP1, UAP1L1, UBA1, UBA5, UBA6, UBE2D2, UBE2D3, UBE2K, UBE2L3, UBE2M, UBE2N, UBE2O, UBE2V1, UBE2V2, UBE2Z, UBE3B, UBE3C, UBL3, UBQLN1, UBQLN2, UBR4, UBTD2, UCHL3, UCHL5, UCK1, UCK2, UFC1, UGDH, UGP2, UMPS, UNC13D, UNC45A, UNC5CL, UPF1, UPK1B, UPK3A, UPK3BL2, UPP1, UPRT, UROD, USO1, USP14, USP24, USP46, USP5, USP7, USP9X, VAMP2, VAMP3, VAMP4, VAMP5, VAMP7, VARS1, VASP, VAT1, VAV1, VBP1, VCAN, VCL, VCP, VCPIP1, VDAC1, VDAC2, VIM, VNN1, VNN2, VPS13C, VPS25, VPS26A, VPS26B, VPS28, VPS29, VPS35, VPS35L, VPS36, VPS37B, VPS37C, VPS4B, VTA1, VTI1A, VTN, VWF, WARS1, WASF2, WBP2, WDR1, WDR77, WDR82, XDH, XPNPEP1, XPO1, XPO4, XPO5, XPO7, XPOT, XRCC2, XRCC6, XXYLT1, YARS1, YBX1, YBX3, YES1, YKT6, YWHAB, YWHAG, YWHAH, YWHAQ, YWHAZ, ZDHHC20, ZMYND8, ZNRF2, ZPR1, ZYX, ZZEF1
